Gene lists read by software from the paper's tables and supplementary files (Rummagene). Names were converted to human gene symbols, whatever the organism studied; row order is not kept.

Genes (1150): A2M, ABCF1, ABL1, ACSF3, ACTA2, ACTB, ACTR3B, ACVR1B, ACVR2A, ACY1, ADA, ADAM12, ADGRE5, ADM, AFDN, AKAP1, AKT1, AKT2, AKT3, ALCAM, ALDOA, ALDOC, ALKBH2, ALKBH3, AMER1, AMH, ANGPT1, ANKRD28, ANLN, ANP32B, ANXA1, APC, APH1B, API5, APOC2, APOL6, APP, AR, AREG, ARG2, ARID1A, ARID1B, ARID2, ARMH3, ARNT, ARNT2, ASL, ASNS, ASPNAT, ASXL1, ATF1, ATF2, ATF3, ATG10, ATG12, ATG16L1, ATG5, ATG7, ATM, ATOX1, ATP11C, ATP2A2, ATP5F1D, ATP5ME, ATR, ATRX, AURKA, AURKB, AXIN1, AXIN2, AXL, B2M, BAD, BAG1, BAGE, BAIAP3, BAMBI, BAP1, BATF, BAX, BBC3, BBS1, BCL10, BCL2, BCL2L1, BCL6, BCOR, BID, BIRC3, BIRC5, BLNK, BLVRA, BMI1, BMP4, BMPR1B, BNIP3, BNIP3L, BRAF, BRD2, BRD3, BRD4, BRD7, BRIP1, BST2, C1QA, C1QB, C1QBP, C1R, C1S, C3, C4B, C8G, CACNA1C, CACNA1D, CACNA1H, CACNB3, CACNG4, CALML3, CALML5, CAPN2, CARD9, CASP1, CASP10, CASP3, CASP7, CASP8, CASP9, CBL, CBLC, CCL15, CCL18, CCL2, CCL28, CCL4, CCL5, CCL7, CCNA2, CCNB1, CCND1, CCND2, CCND3, CCNE1, CCNE2, CCNO, CD14, CD163, CD164, CD24, CD276, CD300A, CD34, CD36, CD37, CD3D, CD4, CD40, CD44, CD46, CD47, CD48, CD5, CD53, CD55, CD58, CD59, CD63, CD68, CD74, CD81, CD83, CD84, CD9, CD99, CDC14B, CDC20, CDC25B, CDC6, CDH1, CDH3, CDK1, CDK2, CDK4, CDK6, CDKN1A, CDKN1B, CDKN1C, CDKN2B, CEACAM1, CEACAM6, CEBPA, CEBPB, CENPF, CEP55, CES3, CFB, CFD, CHEK1, CHEK2, CHUK, CIC, CKLF, CLCF1, CLEC4A, CLEC5A, CLEC7A, CLU, CMTM4, CMTM6, CNOT2, COL11A1, COL17A1, COL1A1, COL1A2, COL27A1, COL3A1, COL4A5, COL5A1, COL5A2, COL6A3, COLEC12, COMP, COX4I1, COX5B, COX6A1, COX6B1, COXFA4L2, CPSF7, CR1, CRABP2, CREB1, CREB3L1, CREB3L4, CREB5, CREBBP, CSF1, CSF1R, CSF2RB, CSF3, CSF3R, CST2, CT45A1, CTAG1B, CTNNB1, CTSH, CTSL, CTSS, CTSW, CUL1, CX3CL1, CXADR, CXCL1, CXCL10, CXCL11, CXCL12, CXCL13, CXCL14, CXCL16, CXCL2, CXCL8, CXCL9, CXCR4, CXXC4, CXXC5, CYBB, CYFIP2, CYLD, DAB2, DAXX, DDB2, DDIT3, DDIT4, DEFB1, DEPTOR, DGLUCY, DIPK2B, DKK1, DMBT1, DNAJC14, DNMT1, DNMT3A, DOCK9, DSC3, DSP, DST, DTX3, DTX3L, DTX4, DUSP1, DUSP10, DUSP2, DUSP4, DUSP5, DUSP6, DUSP8, E2F1, E2F3, E2F4, E2F5, ECSIT, EDN1, EFNA1, EFNA3, EFNA5, EGF, EGFR, EGR1, EGR2, EHHADH, EIF2AK2, EIF2B4, EIF4EBP1, EIF5AL1, ELK1, ELMO1, ELOB, ENDOG, ENG, ENO1, EP300, EPCAM, EPHA2, EPM2AIP1, EPOR, ERBB2, ERCC2, ERCC3, ERCC6, ERO1A, ESR1, ETS1, ETS2, ETV1, ETV4, EWSR1, EXO1, EYA1, EZH2, F12, F2RL1, FAAP24, FADD, FANCA, FANCC, FANCF, FANCG, FANCL, FAP, FBP1, FBXW7, FCER1G, FCGR1A, FCGRT, FEN1, FGF10, FGF11, FGF13, FGFR1, FGFR4, FH, FLNA, FLNB, FN1, FOS, FOXA1, FOXC1, FOXM1, FOXO4, FST, FSTL3, FUBP1, FUT8, FZD1, FZD3, FZD4, FZD6, FZD7, G6PD, GABPA, GADD45A, GADD45B, GADD45G, GAS1, GATA2, GATA3, GBP1, GBP2, GBP4, GDF15, GDF6, GHR, GLI3, GLS, GLUD1, GMIP, GNA11, GNAQ, GNAS, GNG12, GNG4, GOT1, GOT2, GPC4, GPI, GPR160, GPSM3, GPT, GPX1, GPX4, GRB2, GRB7, GSK3B, GTF2H3, GTF3C1, GUSB, H2AX, H3-3A, H3-5, H3C10, H3C2, H3C8, HACD2, HAMP, HAVCR2, HDAC1, HDAC10, HDAC11, HDAC2, HDAC3, HDAC4, HDAC5, HDAC6, HELLS, HERC6, HES1, HEY1, HIF1A, HK1, HK2, HLA-A, HLA-B, HLA-C, HLA-DMA, HLA-DMB, HLA-DOA, HLA-DOB, HLA-DPA1, HLA-DQA1, HLA-DQB1, HLA-DRA, HLA-DRB3, HLA-DRB4, HLA-DRB5, HLA-E, HLA-F, HLA-G, HMGA1, HMGB1, HMGN5, HPRT1, HRAS, HSD17B8, HSP90B1, HSPA1A, HSPA2, HSPA6, HSPB1, ICAM1, ICAM3, ICOSLG, ID1, ID2, IDH1, IDH2, IDO1, IER3, IFI16, IFI27, IFI35, IFI6, IFIH1, IFIT2, IFIT3, IFITM1, IFITM2, IFNAR1, IFNAR2, IFNGR1, IFNGR2, IFT70A, IGF1R, IGF2R, IGFBP3, IGLL1, IKBKB, IKBKE, IKBKG, IL11RA, IL12RB1, IL13RA1, IL17RA, IL17RB, IL19, IL1R1, IL1RAP, IL1RN, IL20RA, IL21R, IL24, IL2RG, IL32, IL34, IL4R, IL6R, IL6ST, IL7R, ILF3, INHBA, INHBB, INPP5D, IRAK1, IRAK4, IRF2, IRF3, IRF7, IRF8, IRF9, IRS1, ISG15, ISG20, ITCH, ITGA2, ITGA3, ITGA5, ITGA6, ITGAL, ITGAM, ITGAV, ITGAX, ITGB1, ITGB2, ITGB4, ITGB6, ITGB8, ITPK1, JADE1, JAG1, JAG2, JAK1, JAK2, JUN, JUNB, JUP, KDM5C, KDM6A, KEAP1, KIF2C, KIT, KITLG, KLF4, KMT2C, KMT2D, KRAS, KRT10, KRT14, KRT17, KRT18, KRT19, KRT5, KRT7, KYAT1, L1CAM, LAIR1, LAIR2, LAMA3, LAMA5, LAMB3, LAMC2, LAMP1, LAMP2, LBP, LCN2, LCOR, LCP1, LDHB, LFNG, LGALS3, LGALS9, LIF, LILRB1, LILRB4, LRP1, LRP2, LRP5, LRP6, LTBP1, LTBR, LTF, LY6E, LY86, LYN, LYZ, MAD2L2, MAF, MAGEA1, MAGEA12, MAGEA4, MAGEC1, MAML2, MAP2K1, MAP2K2, MAP2K4, MAP2K6, MAP3K1, MAP3K12, MAP3K13, MAP3K14, MAP3K20, MAP3K5, MAP3K7, MAP3K8, MAP4K2, MAPK1, MAPK10, MAPK11, MAPK14, MAPK3, MAPK8, MAPK8IP2, MAPK9, MAPKAPK2, MAPT, MASP2, MAVS, MBNL1, MBNL3, MCAM, MCAT, MCL1, MCM2, MCM4, MCM5, MCM7, MDC1, MDM2, MDM4, ME2, MED12, MELK, MEN1, MERTK, MET, MFGE8, MFNG, MGMT, MIA, MIB1, MICA, MIF, MKI67, MLF1, MLH1, MLLT3, MLPH, MME, MMP11, MMP7, MMP9, MNAT1, MNX1, MPO, MR1, MRE11, MRM2, MRPL19, MS4A6A, MSH2, MSH6, MSRB2, MST1R, MTF1, MTF2, MTOR, MUC1, MUTYH, MX1, MXI1, MYB, MYBL2, MYC, MYCN, MYD88, NANOG, NASP, NAT1, NBN, NCOR1, NCOR2, NDC1, NDC80, NDUFA1, NDUFA11, NDUFA12, NDUFA13, NDUFA2, NDUFA3, NDUFA6, NDUFA7, NDUFB1, NDUFB10, NDUFB11, NDUFB4, NDUFB7, NDUFB8, NDUFS7, NDUFS8, NECTIN1, NECTIN2, NEIL1, NF1, NF2, NFAM1, NFATC1, NFATC3, NFATC4, NFE2L2, NFIL3, NFKB1, NFKB2, NFKBIA, NFKBIZ, NGFR, NKD1, NLRC5, NOD1, NOS3, NOTCH1, NOTCH2, NOTCH3, NPM1, NR3C1, NR4A1, NRAS, NRDE2, NRP1, NSD1, NSD2, NSD3, NTHL1, NUF2, NUMBL, NUP107, NUPR1, OAS1, OAS2, OAS3, OASL, OAT, OAZ1, OPN3, ORC6, P4HA1, P4HA2, PALMD, PARP12, PARP4, PARP9, PBK, PBRM1, PBX1, PBX3, PC, PCK2, PCNA, PDCD1, PDGFA, PDGFB, PDGFC, PDGFRA, PDGFRB, PDK1, PDZK1IP1, PEBP1, PECAM1, PFKFB3, PFKM, PGM2, PGPEP1, PHF6, PHGDH, PIAS4, PIK3CA, PIK3CB, PIK3R1, PIK3R2, PIK3R3, PIM1, PKM, PKMYT1, PKP3, PLA2G10, PLA2G2A, PLA2G4C, PLA2G4F, PLA2G6, PLAT, PLAU, PLAUR, PLCB1, PLCB4, PLD1, PLK1, PLOD2, PMAIP1, PML, PMS2, PNMA1, POLB, POLD4, POLR1B, POLR1G, POLR2A, POLR2D, POLR2H, PPL, PPP2CB, PPP2R1A, PPP2R3A, PPP3CA, PPP3CB, PPP3R1, PRAME, PRC1, PRDX5, PRKAA2, PRKACA, PRKACB, PRKAR1B, PRKAR2A, PRKAR2B, PRKCA, PRKCD, PRKDC, PRKX, PRLR, PROM1, PRR5, PRUNE1, PSAT1, PSEN1, PSEN2, PSMB10, PSMB2, PSMB5, PSMB7, PSMB8, PSMB9, PSMC4, PSMD7, PSPH, PTCH1, PTCRA, PTEN, PTGER4, PTGS2, PTPN11, PTPRC, PTTG1, PUM1, PURA, PVR, PVRIG, PYCARD, PYCR1, PYCR2, PYCR3, RAB7A, RAC1, RAC2, RAC3, RAD21, RAD50, RAD51, RAD51C, RAD52, RAF1, RANBP2, RASA4, RASGRF1, RB1, RBL2, RBX1, REL, RELA, RELB, REN, REPS1, RET, RFC3, RFC4, RGMB, RHOA, RHOB, RICTOR, RIGI, RIMKLB, RIN1, RIPK1, RIPK2, RIPK3, RNF43, RNLS, ROCK1, RORA, RORC, RPL23, RPL7A, RPS27A, RPS6, RPS6KA5, RPS6KA6, RPS6KB1, RPTOR, RRAS2, RRM2, RSAD2, RUNX1, RUNX1T1, RUNX3, RYBP, S100A7, S100A8, S100A9, SAA1, SAMD9, SBNO2, SDHA, SELENOK, SERINC1, SERINC2, SERINC3, SERINC5, SERPINA1, SERPINB5, SERPING1, SERPINH1, SETBP1, SETD2, SF3A1, SF3B1, SFN, SFRP1, SFRP2, SFRP4, SFXN1, SGK1, SGK2, SH2B2, SHC1, SHC2, SIGIRR, SIN3A, SIRPA, SIX1, SKP1, SKP2, SLAMF1, SLAMF6, SLAMF7, SLC11A1, SLC16A1, SLC16A2, SLC1A5, SLC25A1, SLC2A1, SLC39A6, SLC7A5, SMAD2, SMAD3, SMAD4, SMAD5, SMAP1, SMARCA4, SMARCB1, SMC1A, SMC3, SMPD3, SOCS1, SOCS2, SOCS3, SOD1, SOD2, SOS1, SOS2, SOX10, SOX11, SOX9, SP1, SPA17, SPANXB1, SPOP, SPP1, SPRED1, SPRY1, SPRY2, SPRY4, SREBF1, SRP54, SRR, SRSF2, SSX1, SSX4, ST6GAL1, STAG2, STAT1, STAT2, STAT3, STAT5B, STAT6, STC1, STING1, STK11, STK11IP, STMN1, SUV39H2, SYK, SYT17, TAB1, TACSTD2, TAF3, TANK, TAP1, TAP2, TAPBP, TAPBPL, TBC1D10B, TBK1, TBL1XR1, TBP, TBXAS1, TCF3, TCF7, TCF7L1, TCL1B, TDO2, TECR, TET2, TFDP1, TFE3, TFEB, TFRC, TGFB1, TGFB2, TGFB3, TGFBR1, TGFBR2, THBD, THBS1, THBS4, THEM4, THY1, TIAM1, TICAM1, TICAM2, TIRAP, TLK2, TLR1, TLR2, TLR5, TMEM140, TMEM163, TMEM45B, TMPRSS2, TMUB2, TNC, TNF, TNFAIP3, TNFRSF10A, TNFRSF10B, TNFRSF11B, TNFRSF12A, TNFRSF14, TNFRSF18, TNFRSF1A, TNFRSF1B, TNFRSF25, TNFSF10, TNFSF12, TNFSF13, TNKS, TNN, TOLLIP, TOP2A, TP53, TPI1, TPM1, TPM4, TPR, TPTE, TRAF1, TRAF2, TRAF3, TRAF6, TRAF7, TREM1, TRIM21, TSC1, TTK, TUBB, TWF1, TWIST1, TXN2, TXNIP, TYK2, TYMP, TYMS, U2AF1, UBA7, UBB, UBC, UBE2C, UBE2T, UQCR10, UQCR11, UQCRQ, VCAN, VEGFA, VEGFB, VEGFC, VHL, VSIR, VTCN1, WDR76, WEE1, WIPF1, WNT10B, WNT2, WNT2B, WNT3, WNT5A, WNT7B, WRN, XCR1, XPA, XRCC4, YTHDF2, ZBTB16, ZBTB20, ZC3H12A, ZIC2, ZNF205
Column: 13058_2025_1990_MOESM1_ESM.xlsx-DGE-Supplementary_Table_1; 13058_2025_1990_MOESM3_ESM.xlsx-Cor-Supplementary_Table_3

Genes (24): CCL11, CCL13, CCL15, CCL17, CCL18, CCL19, CCL2, CCL21, CCL22, CCL25, CCL28, CCL4, CCL5, CCL8, CXCL1, CXCL10, CXCL11, CXCL12, CXCL13, CXCL14, CXCL16, CXCL2, CXCL8, CXCL9
Column: 13058_2025_1990_MOESM2_ESM.xlsx-All_samples-Supplementary_Table_2; 13058_2025_1990_MOESM2_ESM.xlsx-DCIS_only-Unnamed_0

Paper: PMC11929220
